Paper: PMC7990127
Gene lists read by software from the paper's tables and supplementary files (Rummagene). Names were converted to human gene symbols, whatever the organism studied; row order is not kept.

Column: tby002.nxml--Unnamed_1
Caption: ADCC that are currently enrolled in or have completed clinical trials is presented in **Table 1**  ADCC-Enhancing Antibodies Approved or in Clinical TrialsCD20CCR4HER2CD19MUC1EGFR
Genes (5): CCR4, CD19, EGFR, ERBB2, MUC1
